Paper: PMC10320524
Source: Rummagene, which extracts columns of genes from supplementary tables. Genes are given as human symbols even where the study used another organism, and not in the table's order.

Column: mmc1.pdf-29-Human
Caption: implications in stress responses. In vertebrates, pharmacological inhibition of acid-sensing sodium ion channels (ASICs) (**Table S1**)  Document S1. Figures S1–S6 and Tables S1–S4
Genes (12): IFT80 DRD1 ASIC4 CWC22 PRKACA TH DRD3 GNAO1 HSPA5 PRKAR1B SCNN1G FOXO4

Column: mmc1.pdf-30-Unnamed_0
Caption: implications in stress responses. In vertebrates, pharmacological inhibition of acid-sensing sodium ion channels (ASICs) (**Table S1**)  Document S1. Figures S1–S6 and Tables S1–S4
Genes (12): CAMK2D SYT1 PRKCA RAB3A ABCD4 GDF10 XBP1 SOD2 PRKCE COLQ VAMP2 SLC32A1
